Source: Rummagene, which extracts columns of genes from supplementary tables. Genes are given as human symbols even where the study used another organism, and not in the table's order.

Genes (19): CD44, ZEB1, POU3F2, AURKA, REST, SNAI1, ZEB2, BMP6, MYCN, SOX11, IL6, CDH1, ABCG2, SPINK1, CCL2, EZH2, SNAI2, SOX9, SOX2
Column: fmolb-07-00130.nxml--Molecular_drivers
Caption: NEPC using small molecule inhibitors in combination with immune checkpoint inhibitors are under development (**Table 2**)  Therapeutic interventions targeting key molecular drivers involved in the cellular plasticity of prostate cancerIL6PI3K and mTOR kinaseHIF1αEZH2N-MYCAURKADLL3

Paper: PMC7365877
